Paper: PMC11904532
Source: Rummagene, which extracts columns of genes from supplementary tables. Genes are given as human symbols even where the study used another organism, and not in the table's order.

Column: main.nxml-Table_2-Type_of_PCD
Genes (10): USP36, USP10, USP35, USP22, USP11, USP2, USP33, USP7, USP13, USP24

Column: main.nxml-Table_2-Type_of_USPs
Genes (7): USP8, USP7, USP22, SLC40A1, TP53, ATG5, USP48
